Paper: PMC11353205
Gene lists read by software from the paper's tables and supplementary files (Rummagene). Names were converted to human gene symbols, whatever the organism studied; row order is not kept.

Column: diagnostics-14-01734.nxml-Table_1-Defective_Gene
Genes (11): ARSB, IDUA, HGSNAT, HYAL1, ARSK, NAGLU, GUSB, GLB1, GNS, SGSH, IDS
